Paper: PMC11292917 (part 2 of 3)
Source: Rummagene, which extracts columns of genes from supplementary tables. Genes are given as human symbols even where the study used another organism, and not in the table's order.

Column: 10020_2024_880_MOESM5_ESM.xlsx-sheet2-relevance_score_1-Gene_Symbol
Genes (2310): AAAS AAMP AANAT AASS AATF ABCA1 ABCA4 ABCB1 ABCB11 ABCC1 ABCC2 ABCC3 ABCC6 ABCD1 ABCE1 ABCG1 ABCG2 ABHD2 ABT1 ABTB3 ACACB ACAD11 ACADSB ACADVL ACE ACE2 ACHE ACKR3 ACOT8 ACP1 ACP5 ACSL1 ACSL3 ACSL4 ACSS3 ACTG1 ACTN4 ACVR1 ADA ADAM30 ADAMTS6 ADAMTSL1 ADCK2 ADCY10 ADCY2 ADCYAP1 ADD1 ADGRF4 ADGRG3 ADH1B ADH6 ADIPOQ ADM ADORA1 ADORA2A ADPRH ADRA1B ADRA2A ADRB1 ADRB2 ADRB3 AFP AGK AGRP AGT AGTR1 AGTR2 AHNAK2 AHR AIMP1 AIP AIRE AKAP13 AKR1C1 AKR1C2 AKR1C3 AKR1C4 AKR1D1 AKR7A2 AKT1 AKT2 ALB ALDH18A1 ALDH1B1 ALDH3A1 ALG11 ALK ALOX12 ALOX15 ALOX15B ALOX5 ALOX5AP ALPL ALPP ALX1 AMACR AMH AMIGO2 AMPD1 ANGPT1 ANGPT2 ANGPT4 ANGPTL1 ANGPTL4 ANKFY1 ANKRD1 ANKRD17 ANKRD36B ANKRD52 ANPEP ANXA1 ANXA2 ANXA5 ANXA6 AP1B1 AP3B1 AP3M1 APBB1 APEX1 APLNR APMAP APOA1 APOA4 APOB APOD APOE APOL3 APOL6 APP APPL2 APTX AQP1 AQP2 AQP3 AQP4 AR ARC AREG ARHGAP26 ARHGAP32 ARHGAP35 ARHGAP45 ARHGEF2 ARID1A ARID1B ARID2 ARID3B ARID4B ARID5B ARL5B ARL8A ARMC5 ARNT ARRB1 ARRB2 ARRDC1 ARVCF ASH2L ASIC5 ASIP ASS1 ASXL3 ATAD3B ATAD5 ATF1 ATF2 ATF3 ATF4 ATG14 ATM ATP13A4 ATP1A1 ATP1A3 ATP1A4 ATP2B1 ATP2B3 ATP5F1A ATP5F1B ATP5F1D ATP5F1E ATP5MF ATP5PD ATRX ATXN7 AUP1 AVEN AVP AVPR1A AVPR1B AVPR2 AXL AZGP1 AZIN2 B3GNT5 BABAM2 BAD BAG1 BAK1 BAP1 BARD1 BAX BBC3 BBS7 BCAM BCHE BCKDK BCL2 BCL2A1 BCL2L1 BCL2L11 BCL9 BCOR BCORL1 BDKRB2 BDNF BGLAP BGN BHLHE40 BID BIRC2 BIRC3 BLVRB BMAL1 BMP1 BMP10 BMP15 BMP2 BMP3 BMP4 BMP5 BMP6 BMP7 BMP8B BNIP3 BRAF BRCA1 BRD4 BSG BSN BSND BTBD6 BTG1 BTK BUD23 BUD31 C17orf75 C1GALT1C1 C1orf116 C3 C5 C8orf44-SGK3 CABLES1 CACNA1C CACNA1D CACNA1H CACNG2 CADM1 CALB1 CALCA CALCR CALD1 CALM1 CALML5 CALR CALU CAMK2G CAMP CANX CAPN2 CARD16 CARM1 CASP1 CASP10 CASP2 CASP3 CASP6 CASP7 CASP8 CASP8AP2 CASP9 CASZ1 CAT CAV1 CAVIN2 CBL CBR1 CBS CBX2 CCDC102B CCDC47 CCDC59 CCDC62 CCDC85A CCK CCL1 CCL11 CCL13 CCL14 CCL15 CCL16 CCL17 CCL18 CCL19 CCL2 CCL20 CCL21 CCL22 CCL23 CCL24 CCL25 CCL26 CCL27 CCL28 CCL3 CCL3L1 CCL4 CCL4L1 CCL4L2 CCL5 CCL7 CCL8 CCN2 CCNA1 CCNA2 CCND1 CCND2 CCND3 CCNE1 CCNG1 CCNT1 CCR1 CCR3 CCR4 CCR5 CCR7 CD14 CD163 CD19 CD2 CD247 CD274 CD28 CD34 CD36 CD38 CD3G CD4 CD40 CD40LG CD44 CD58 CD69 CD70 CD74 CD79A CD80 CD83 CD86 CDC37 CDC42EP3 CDCA7L CDH1 CDH17 CDH23 CDIPT CDK1 CDK2 CDK4 CDK5 CDK5R1 CDK5RAP2 CDK6 CDK7 CDK9 CDKN1A CDKN1B CDKN1C CDKN2A CDKN2B CDKN2C CDKN3 CDS2 CDY1 CEACAM8 CEBPA CEBPB CEBPD CENPV CEP295 CEP350 CEP72 CER1 CETP CFAP263 CFD CFL1 CFLAR CFTR CGA CGB5 CHAT CHCHD3 CHD2 CHD6 CHD7 CHERP CHGA CHID1 CHUK CIART CIC CLCN2 CLCNKB CLDN5 CLEC7A CLOCK CLPTM1L CLTA CLU CMSS1 CNBP CNIH4 CNKSR1 CNOT1 CNOT8 CNR2 CNTF CNTNAP2 COL1A1 COL2A1 COL7A1 COLGALT2 COMP COMT COPS5 COPS6 COQ8A COX5A COX5B CP CPAP CPD CPEB4 CPOX CPS1 CPVL CR1 CRAT CREB1 CREB3 CREB3L4 CREBBP CREG1 CRH CRHBP CRHR1 CRHR2 CRP CRY1 CRY2 CRYL1 CS CSF1 CSF1R CSF2 CSF2RB CSF3 CSF3R CSMD2 CSN1S1 CSN2 CSNK2A2 CSPP1 CSRP2 CST3 CTLA4 CTNNAL1 CTNNB1 CTNND2 CTSB CTSD CTSK CUL1 CUX1 CX3CL1 CXADR CXCL1 CXCL10 CXCL11 CXCL12 CXCL13 CXCL14 CXCL16 CXCL2 CXCL3 CXCL5 CXCL6 CXCL8 CXCL9 CXCR1 CXCR3 CXCR4 CYB5A CYB5B CYB5R1 CYB5R2 CYB5R3 CYB5R4 CYB5R5 CYBA CYCS CYFIP1 CYP11A1 CYP11B1 CYP11B2 CYP17A1 CYP19A1 CYP1A1 CYP1A2 CYP1B1 CYP21A2 CYP24A1 CYP27A1 CYP2A6 CYP2B6 CYP2C19 CYP2C8 CYP2C9 CYP2D6 CYP2E1 CYP3A4 CYP3A5 CYP3A7 CYP4A11 CYP51A1 CYP7A1 CYP7B1 CYSLTR1 DAP DAP3 DAXX DBH DBP DBT DCAF12L2 DCAF6 DCD DCLK1 DCN DCPH1 DCTN2 DCUN1D4 DDHD1 DDIT4 DDOST DDX19B DDX51 DEFB4A DERL1 DERL2 DEXI DGKB DGKH DGKQ DHCR7 DHFR DHRS2 DHX40 DIABLO DIO2 DKK1 DLAT DLGAP5 DLK1 DLST DLX3 DLX5 DMAP1 DMD DNAAF1 DNAH11 DNAH12 DNAH2 DNAH7 DNAH8 DNAJB1 DNAJB11 DNAJC14 DNAJC15 DNAJC7 DNASE1 DNER DNM2 DNMT1 DNMT3A DNMT3B DPF2 DPP4 DPY30 DRD2 DRP2 DSG4 DSN1 DSP DSPP DUSP1 DUSP13B DUSP19 DYDC1 DYNC2H1 E2F1 ECD EDN1 EDN2 EDNRA EDNRB EEF1A1 EEF1G EFNA5 EGF EGFR EGR1 EGR2 EGR3 EHBP1L1 EHMT1 EHMT2 EID2B EIF2S1 EIF2S2 EIF3A EIF4EBP1 ELANE ELAVL1 ELAVL2 ELK1 ELN ELOA2 ELOVL5 ELP1 ENC1 ENO2 ENPEP EP300 EPB41L4B EPHA3 EPHA4 EPHX1 EPO EPOR EPX ERAS ERBB2 ERCC6L ERN1 ERRFI1 ESD ESF1 ESR1 ESR2 ESRRA ESRRB ETFA ETNK2 ETS1 ETS2 ETV6 EXD3 EXOC6 F8 FABP12 FABP4 FAF2 FAM149A FARSB FAS FASLG FASN FASTKD4 FAT4 FBF1 FBRS FBRSL1 FBXO32 FBXW7 FCER2 FCGR1A FCGR2A FCGR3A FCGR3B FCMR FDFT1 FDPS FDX1 FDXR FECH FER1L5 FER1L6 FGD1 FGD3 FGD4 FGD5 FGF1 FGF2 FGF21 FGF23 FGF7 FGFBP1 FGFR1 FGFR2 FGFR3 FGG FGR FHIP2B FKBP4 FKBP5 FKBPL FLCN FLG FLII FLOT2 FLT3 FLT4 FMR1 FN1 FNBP1 FOS FOSB FOSL1 FOSL2 FOXA1 FOXA2 FOXJ3 FOXM1 FOXO1 FOXO3 FOXP2 FOXP3 FPR1 FPR2 FRS2 FSHR FST FXR2 FYN G3BP2 G6PC1 G6PD GADD45A GADD45B GADD45GIP1 GAL GALNT3 GAP43 GAPDH GAR1 GAS2L3 GAST GATA3 GATAD2A GATB GATC GC GCA GCC2 GCH1 GCK GDI1 GDNF GFAP GFPT1 GFPT2 GFRA1 GGH GGNBP2 GGT1 GH1 GHR GHRH GHRHR GHRL GHSR GINS1 GIP GJA1 GK GK2 GKN1 GKN2 GLCCI1 GLI3 GLS GLUD1 GLUL GMEB1 GMEB2 GMPPA GNAI1 GNAI2 GNAO1 GNAS GNB1 GNB2 GNG2 GNRH1 GNRHR GOLGA6L2 GOT1 GPAT3 GPATCH11 GPBAR1 GPD1 GPER1 GPHRB GPKOW GPR153 GPR158 GPR50 GPR65 GPR83 GPT GPX3 GRB2 GRIA1 GRIN1 GRIN2A GRIN2B GRIN2C GRIN2D GRIN3A GRINA GRIP1 GRM5 GRP GRPEL2 GSE1 GSK3A GSK3B GSR GSTA1 GSTM1 GSTP1 GSTT1 GTF2A1 GTF2A2 GTF2B GTF2E1 GTF2E2 GTF2F1 GTF2F2 GTF2H1 GTF2H2 GTF2H3 GTF3A GTF3C5 GUCY2D GYS1 GZMA GZMB H1-0 H2AC14 H2BC11 H3-4 H4C1 H4C16 H6PD HADHA HADHB HAND2 HAS1 HAS2 HAS3 HBB HBEGF HBG1 HCRT HCRTR1 HCRTR2 HDAC1 HDAC10 HDAC11 HDAC2 HDAC3 HDAC5 HDAC6 HDAC7 HDAC8 HDAC9 HECTD3 HELLS HERC6 HES1 HESX1 HEXIM1 HFE HFM1 HGF HIF1A HIGD1A HIVEP1 HLA-A HLA-B HLA-DQA1 HLA-DQB1 HLA-DRB1 HLTF HM13 HMGB1 HMGCR HMOX1 HMOX2 HNF1A HNF4A HNRNPD HNRNPU HNRNPUL1 HOMER3 HORMAD1 HOXB1 HP HPGD HPN HPR HPX HRAS HRH1 HSD11B1 HSD11B1L HSD11B2 HSD17B1 HSD17B3 HSD17B4 HSD3B1 HSD3B2 HSDL2 HSF1 HSP90AA1 HSP90AB1 HSP90B1 HSPA12B HSPA1A HSPA1B HSPA4 HSPA5 HSPA8 HSPA9 HSPB1 HSPD1 HSPG2 HTR1A HTR2A HTR3A HTT HUS1 HYAL2 HYOU1 IAPP IBSP ICAM1 ICAM3 ID1 IDE IDH3B IDI1 IDO1 IFI16 IFI35 IFIT1 IFIT2 IFNA1 IFNA2 IFNAR2 IFNB1 IFNG IFNGR2 IGF1 IGF1R IGF2 IGFBP1 IGFBP2 IGFBP3 IGFBP4 IGFBP5 IGFBP6 IGSF3 IGSF5 IKBKB IKBKG IKZF1 IKZF2 IL10 IL10RA IL10RB IL11 IL12A IL12B IL12RB1 IL13 IL15 IL16 IL17A IL17RC IL17RD IL18 IL18R1 IL19 IL1A IL1B IL1R1 IL1R2 IL1RAPL1 IL1RAPL2 IL1RN IL2 IL20 IL21 IL22 IL23A IL24 IL26 IL27 IL2RA IL2RB IL2RG IL3 IL33 IL33R IL3RA IL4 IL4R IL5 IL5RA IL6 IL6R IL6ST IL7 IL7R IL9 IL9R IMP3 IMPDH2 INS INSR INTS13 INTS3 IPO13 IPO7 IPO9 IRAK3 IRF1 IRF2 IRF2BP1 IRF2BP2 IRF3 IRF8 IRS1 IRS2 ITCH ITGA1 ITGA2 ITGA3 ITGA4 ITGA5 ITGA8 ITGAL ITGAM ITGB1 ITGB2 ITGB3 ITGB3BP ITLN1 ITPA ITPKB ITPR3 ITSN2 IVL JAGN1 JAK2 JAK3 JCAD JMJD1C JUN JUNB JUND KARS1 KAT2A KAT2B KAT5 KCNJ1 KCNJ11 KCNJ2 KCNJ4 KCNJ5 KCNK2 KCNMA1 KCNMB2 KDM1A KDM2B KDM3B KDM6A KDR KEAP1 KHDRBS1 KIF16B KIF7 KITLG KLF15 KLF9 KLHL3 KLK10 KLK3 KLK6 KLK7 KLRC1 KLRD1 KMT2A KMT2D KMT5B KNG1 KNL1 KPNA1 KPNA2 KRIT1 KRR1 KRT10 KRT14 KRT16 KRT17 KRT18 KRT19 KRT5 KRT7 KRTAP26-1 KTN1 LAMB1 LAMC1 LANCL1 LBR LCAT LCK LCN2 LEP LEPR LGALS1 LGALS3 LGALS3BP LGALS4 LHCGR LHX4 LIF LIG1 LIG3 LIN7C LINS1 LIPC LMNA LMNB1 LMO3 LMOD1 LMOD2 LOC102724159 LORICRIN LOX LPCAT1 LPIN1 LPL LPO LRP5 LRPPRC LRR1 LRRC10 LRRC37A3 LRRC41 LRRC70 LRRC8A LSS LTA LTA4H LTB4R LTB4R2 LTC4S LTF LTV1 LY96 LYVE1 LZTR1 LZTS1 MACROH2A2 MAF MAFB MAIP1 MAML1 MAML3 MANBAL MAOA MAP1B MAP2 MAP2K1 MAP2K2 MAP2K3 MAP2K4 MAP2K6 MAP2K7 MAP3K1 MAP3K14 MAP3K4 MAP3K7 MAP4K2 MAP7D3 MAPK1 MAPK10 MAPK11 MAPK12 MAPK13 MAPK14 MAPK15 MAPK3 MAPK7 MAPK8 MAPK9 MAPT MARCO MB MBL2 MBOAT7 MC1R MC2R MC3R MC4R MC5R MCF2L MCL1 MCM3 MCM3AP MCM4 MCM5 MCRIP1 MCRS1 MDFIC MDFIC2 MDM2 MDN1 MECP2 MED1 MED13 MED14 MED15 MED16 MED17 MED22 MED24 MED8 MEF2C MEFV MEGF8 MEN1 MEPE MFGE8 MGAM MGMT MIB1 MIF MKI67 MLEC MLH1 MME MMP1 MMP13 MMP2 MMP3 MMP9 MORC4 MPDU1 MPHOSPH10 MPHOSPH9 MPO MRAP MRAP2 MRPL10 MRPL12 MRPL23 MRPL28 MRPL37 MRPL41 MRPS14 MRPS2 MRPS24 MRPS25 MRPS27 MRPS35 MRPS7 MRPS9 MRRF MSBP1 MSTN MT-CO1 MT-CYB MT1A MT1B MT1E MT1F MT1G MT1H MT1HL1 MT1M MT1X MT2A MT3 MTCL1 MTG1 MTG2 MTHFR MTOR MUC1 MUC16 MUC2 MUC4 MUC5AC MXRA5 MYB MYBL2 MYC MYD88 MYEF2 MYF5 MYF6 MYH2 MYLK3 MYO1D MYO6 MYO7A MYOC MYOD1 MYOG NAB1 NACC1 NAMPT NAP1L3 NARS2 NAV3 NBEA NBN NBPF15 NCAPD3 NCLN NCOA1 NCOA2 NCOA3 NCOA6 NCOR1 NCOR2 NDC1 NDRG1 NDUFA9 NDUFS1 NDUFS2 NDUFS6 NDUFV2 NEB NEDD4 NEDD4L NEFM NEK1 NEK4 NEK6 NELFB NELFE NES NEURL3 NF1 NF2 NFATC1 NFATC2 NFE2L2 NFIA NFIB NFIL3 NFKB1 NFKB2 NFKBIA NFKBIB NFKBIE NFYB NGDN NGF NGFR NHERF1 NHERF2 NHP2 NIPBL NKX2-1 NLRP1 NLRP3 NNT NOB1 NOD2 NOL6 NOL7 NOMO3 NONO NOS1 NOS2 NOS3 NOSIP NOTCH1 NOTCH4 NPHS1 NPHS2 NPM1 NPPA NPPB NPPC NPR2 NPR3 NPY NR0B1 NR0B2 NR1D1 NR1H2 NR1H3 NR1H4 NR1I2 NR1I3 NR2C2 NR2F1 NR2F2 NR3C1 NR3C2 NR4A1 NR4A2 NR4A3 NR5A1 NR5A2 NRIP1 NRP1 NRROS NSA2 NSDHL NTAN1 NTPCR NTRK1 NTRK2 NTS NUBP2 NUCLEOLIN NUP107 NUP133 NUP153 NUP155 NUP160 NUP188 NUP205 NUP210 NUP214 NUP35 NUP42 NUP54 NUP58 NUP62 NUP93 NYAP2 OCLN ODC1 ODR4 ONECUT1 OPTN OR2T1 OR2T35 OR52P1 OR56B4 ORC3 ORC6 ORM1 ORM2 OSBP OSM OTC OTOP1 OTUD4 OXT OXTR P4HA1 PAGR1 PAH PAPPA PARD6G PARP1 PARP4 PAX5 PAXIP1 PBRM1 PBX1 PC PCK1 PCK2 PCSK1 PCSK2 PCSK5 PCYOX1 PDCD1 PDCD6 PDCD6IP PDCD7 PDE11A PDE3B PDE4A PDE4B PDE4D PDE6A PDE7A PDE8B PDGFA PDGFB PDHA1 PDHB PDHX PDIA6 PDK2 PDK4 PDP1 PDPK1 PDX1 PELP1 PENK PER1 PER2 PER3 PF4 PF4V1 PFDN1 PFDN6 PFKFB1 PFKFB3 PGR PGRMC2 PHACTR3 PHB1 PHEX PHF12 PHF5A PHF6 PHGDH PHLDB1 PI4KB PIAS1 PIAS2 PIAS3 PIGK PIGT PIGU PIK3C3 PIK3CA PIK3CD PIK3CG PIK3R1 PIKFYVE PIP PIRT PITPNM3 PLA2G10 PLA2G1B PLA2G2A PLA2G4A PLA2G6 PLAU PLAUR PLCB1 PLCB4 PLCD1 PLCG1 PLEK PLEKHH1 PLIN2 PLK1 PLK2 PLN PLTP PLVAP PMAIP1 PML PMP2 PNMT PNRC2 POLE POLR1E POLR2A POLR2B POLR2C POLR2D POLR2E POLR2F POLR2G POLR2H POLR2I POLR2J POLR2K POLR2L POLR2M POM121C POMC PON2 POR POT1 POTEJ POU1F1 POU2F1 POU2F2 POU5F1 PPARA PPARD PPARG PPARGC1A PPARGC1B PPBP PPFIA3 PPID PPIG PPM1F PPP1CA PPP1R14C PPP1R9A PPP2CA PPP2R2A PPP2R2B PPP2R3C PPP4R4 PPP5C PPT1 PRDM5 PRDX1 PRDX2 PRDX3 PRDX5 PRELP PREPL PREX1 PRG2 PRH1 PRICKLE1 PRIM2 PRIMPOL PRKAA1 PRKAA2 PRKACA PRKACB PRKACG PRKAR1A PRKAR2B PRKCA PRKCB PRKCD PRKCE PRKCG PRKCZ PRKD3 PRKDC PRKN PRL PRLR PRMT5 PRP4K PRRC2B PRRG4 PSMC3IP PTEN PTER PTGES PTGES3 PTGIR PTGS1 PTGS2 PTH PTH1R PTHLH PTK2 PTK2B PTMS PTPN22 PTPN3 PTPN9 PTPRN2 PTX3 PVR PXN PYCR1 PYCR2 QRSL1 RAB10 RAB11A RAB11FIP5 RAB13 RAB15 RAB19 RAB1B RAB21 RAB3A RAB3B RAB3GAP1 RAB4A RAB6A RAB8A RABL3 RACK1 RAD51AP2 RAF1 RAI1 RAN RANBP9 RAP1A RAP1B RAPGEF3 RARA RARB RARS1 RASA2 RASAL2 RASD1 RAVER1 RB1 RBM11 RBM14 RBM22 RBM34 RBM4 RBM8A RCAN1 RCC2 RCOR1 RCOR3 REL RELA RELB REN RESP18 REST RET RETN REV3L RFC1 RFX1 RGPD1 RGPD2 RGS14 RGS2 RHEB RHO RHOA RHOB RHOC RHOT2 RIPPLY3 RLN1 RLN2 RNASE1 RNASE3 RNF123 RNF2 ROBO1 ROBO4 ROCK1 ROCK2 RORA RORC RPL36AL RPL37 RPN1 RPN2 RPRD1B RPS19 RPS19BP1 RPS26 RPS27A RPS6KA5 RPS6KB1 RRP7A RRP8 RSF1 RTN4 RTP1 RTP2 RUNX1 RUNX2 RWDD3 RXFP1 RXFP2 RXRA RYR1 RYR2 S100A10 S100A8 S100A9 S100P SAA1 SAA2 SAA4 SALL1 SAMD9 SAR1A SAT1 SATB1 SATB2 SBSN SCAF1 SCAP SCARB1 SCD SCFD2 SCG2 SCG5 SCGB1A1 SCN4A SCN5A SCNN1A SCNN1B SCNN1G SCT SDF2L1 SDHA SDHB SEC11A SEC14L1 SEC23IP SEC31B SELE SELENOP SELL SELP SENP3 SEPTIN12 SERPINA1 SERPINA3 SERPINA6 SERPINB1 SERPINB2 SERPINB5 SERPINB9 SERPINE1 SERPINF1 SERPINH1 SERTAD2 SET SFN SFRP1 SFTPA1 SFTPA2 SFTPB SFTPC SFTPD SGCB SGK1 SGK2 SGK3 SGPL1 SHBG SI SIGLEC1 SIK3 SIN3A SIN3B SINHCAF SIRT1 SIRT2 SKA2 SKP2 SLC10A2 SLC12A3 SLC15A1 SLC16A1 SLC17A5 SLC19A2 SLC1A3 SLC22A1 SLC22A16 SLC22A2 SLC22A5 SLC25A34 SLC25A4 SLC26A2 SLC2A1 SLC2A3 SLC2A4 SLC2A5 SLC37A4 SLC38A1 SLC38A2 SLC3A2 SLC44A1 SLC44A2 SLC5A6 SLC6A2 SLC6A3 SLC6A4 SLC6A6 SLC9A1 SLC9A3 SLCO1B1 SLFN11 SLIRP SLPI SLU7 SMAD1 SMAD2 SMAD3 SMAD4 SMAD6 SMARCA1 SMARCA2 SMARCA4 SMARCA5 SMARCAD1 SMARCAL1 SMARCB1 SMARCC1 SMARCC2 SMARCD1 SMARCD2 SMARCD3 SMARCE1 SMCR8 SMG1 SMO SMOC2 SMPD1 SNAI2 SNRNP27 SNTB2 SNW1 SOAT1 SOCS1 SOCS3 SOD1 SOD2 SORBS3 SOST SOX9 SP1 SP3 SP7 SPARC SPATA31A1 SPCS3 SPEN SPI1 SPIB SPINK13 SPP1 SPRY1 SRA1 SRC SRD5A1 SRD5A2 SRF SRGN SRP68 SRSF1 SRSF3 SRSF5 SRSF9 SRY SS18 SS18L1 SSBP1 SSR1 SST SSTR2 SSTR5 ST13 ST3GAL2 ST6GALNAC4 STAG2 STAR STAT1 STAT3 STAT4 STAT5A STAT5B STAT6 STC1 STIP1 STK11 STK31 STOM STRBP STS STUB1 STX10 STXBP1 SUFU SUGP1 SULT1A1 SULT1A3 SULT1E1 SULT2A1 SUMO1 SUMO2 SUPT7L SURF4 SYNE2 SYP SYPL1 SYVN1 TAB2 TACR1 TACR3 TADA2A TAF1 TAF10 TAF11 TAF12 TAF13 TAF15 TAF1A TAF1B TAF1C TAF1L TAF2 TAF4 TAF5 TAF5L TAF6 TAF6L TAF7 TAF7L TAF9 TAF9B TANC2 TARBP1 TAT TBC1D25 TBC1D32 TBL1XR1 TBL2 TBL3 TBP TBPL1 TBX19 TBX21 TBX4 TBXT TCAF2 TCF20 TCF3 TCF4 TCF7 TCF7L2 TDO2 TEAD1 TEAD4 TEFM TERT TF TFAP2A TFE3 TFF1 TFRC TG TGFA TGFB1 TGFB1I1 TGFB2 TGFB3 TGFBR1 TGFBR2 TGFBR3 TGIF1 TH THAP2 THBD THBS1 THOP1 THPO THRA THRAP3 THRB TIGD5 TIGIT TIMP1 TIMP2 TIMP3 TINAGL1 TJP1 TKT TLE3 TLR2 TLR3 TLR4 TLR7 TLR9 TM9SF3 TMED2 TMED9 TMEM156 TMEM165 TMEM200A TMEM214 TMSB4X TMT1A TMTC3 TNC TNF TNFAIP3 TNFAIP6 TNFRSF10A TNFRSF10B TNFRSF10C TNFRSF10D TNFRSF11A TNFRSF11B TNFRSF13C TNFRSF17 TNFRSF18 TNFRSF1A TNFRSF1B TNFRSF25 TNFRSF4 TNFRSF9 TNFSF10 TNFSF11 TNFSF12 TNFSF13 TNFSF13B TNFSF14 TNFSF18 TNFSF4 TNFSF8 TNFSF9 TNS4 TNXB TOP1 TOP2B TOR1AIP2 TP53 TP73 TPH1 TPH2 TPK1 TPMT TPO TPT1 TRA2A TRAF1 TRAF2 TRAF3 TRAF7 TRAP1 TRAPPC11 TRAPPC12 TRDN TRH TRHR TRIM22 TRIM24 TRIM28 TRIM3 TRIM49 TRIM63 TRIM64C TRIM8 TRIP11 TRIP4 TRIP6 TRPC4AP TRPS1 TRPV5 TRRAP TSC1 TSC22D3 TSG101 TSHR TSLP TTBK2 TTC28 TTF2 TTLL5 TTLL9 TTN TUBA1C TUBB TUBB4B TUFM TXN TXN2 TXNDC5 TXNIP TXNRD1 TXNRD2 TYMS UBA52 UBC UBE2I UBE2L3 UBE2N UBE3A UBP1 UBR1 UBR4 UCN UCN2 UCN3 UCP1 UCP2 UCP3 UGT1A1 UGT2B7 UHRF1 UNC13D UNC5C UPF1 UQCRH UQCRQ URB1 URB2 USH1G USP19 USP24 USP39 USP47 USP48 USP6 USP7 USP8 USP9X UTP6 UTY VAT1 VCAM1 VCP VDAC1 VDR VEGFA VEGFC VHL VIL1 VIM VIP VIPR1 VIRMA VKORC1 VPS13A VPS33A VTN VWF WASF1 WBP4 WDFY3 WDHD1 WDR17 WDR19 WDR64 WDR75 WDR86 WEE1 WNK1 WNK4 WNT10B WNT4 XBP1 XCL1 XDH XIAP XPC XPNPEP3 XRCC5 XRCC6 YAP1 YEATS2 YME1L1 YWHAB YWHAG YWHAH YWHAQ YWHAZ YY1 YY2 ZAP70 ZBED3 ZBTB16 ZBTB33 ZDBF2 ZFAND4 ZFP36 ZFP36L1 ZFP36L2 ZFP82 ZHX3 ZIC2 ZKSCAN4 ZMPSTE24 ZMYM2 ZNF142 ZNF143 ZNF219 ZNF227 ZNF251 ZNF281 ZNF318 ZNF366 ZNF442 ZNF444 ZNF512 ZNF516 ZNF536 ZNF568 ZNF665 ZNF687 ZNF704 ZNF764 ZNF823 ZNFX1 ZNRF3

Column: 10020_2024_880_MOESM6_ESM.xlsx-Supplementary_material_5-6bK
Genes (69): ACACA ATG4B BLM BMP2K C5AR1 CA14 CA5B CA9 CAMKK2 CAPN1 CDC25B CDC25C CECR2 CHRM1 CHRM4 CHRM5 CNRIP1 CSNK2B CTSG CYSLTR2 DHFR2 DPP9 DUSP3 ELF4 F13A1 F7 FPR3 GLRA1 GPR35 GRM2 HRH3 HTR1B ITK KIF11 LNPEP LRTOMT MAPKAPK2 MARK4 MDM4 MELK NOX1 NTSR2 P2RY2 PARP2 PDF PKN1 PRSS1 PSMB1 PTK6 PTPN1 PTPN2 QPCTL QRFPR RORB S1PR4 S1PR5 SCN3A SERPIND1 SLC5A1 SLC6A5 TACR2 TAOK3 TDP1 TLR8 TMPRSS6 TOP1MT UBA2 WDR5 YES1

Column: 10020_2024_880_MOESM6_ESM.xlsx-Supplementary_material_5-FHN
Genes (1558): A2M AARD AARS1 ABCB7 ABCC8 ABCC9 ABCF2 ABCG5 ABCG8 ABL1 ACADM ACAN ACD ACTA1 ACTA2 ACTB ACTMAP ACVR1B ACVR2A ACVR2B ACVRL1 ADA2 ADAM15 ADAM17 ADAM8 ADAM9 ADAMTS1 ADAMTS13 ADAMTS15 ADAMTS2 ADAMTS20 ADAMTS3 ADAMTS4 ADAMTS5 ADAMTS7 ADAMTS8 ADAMTS9 ADAMTSL2 ADAMTSL4 ADAR ADIPOR1 ADIPOR2 ADM2 ADNP ADORA2B ADORA3 ADRA2B AEBP1 AFF3 AGER AGPS AGRN AGXT AHCY AHSG AIF1 AIFM1 AJAP1 AKT3 ALDH1A1 ALDH1L1 ALDH2 ALG12 ALG8 ALMS1 ALS2 ALX3 ALX4 AMBN AMBP AMBRA1 AMN AMPD3 AMTN ANAPC1 ANG ANGPTL2 ANGPTL3 ANK1 ANK2 ANK3 ANKH ANKLE2 ANKRD11 ANKRD26 ANO10 ANO5 ANOS1 ANXA11 ANXA13 AOC3 AP1S1 APAF1 APC APOA5 APOC1 APOC3 APOH APOL1 ARCN1 ARF1 ARF3 ARG1 ARSA ARSB ARSG ARSH ARSK ARTN ARX ASAH1 ASAH2 ASCC1 ASH1L ASPA ASPH ASPM ASPN ASXL1 ATF6 ATG13 ATG7 ATL1 ATOH1 ATOX1 ATP13A2 ATP1A2 ATP2A2 ATP2B4 ATP6V0A2 ATP6V1E1 ATP7A ATP7B ATRAID ATRIP AURKA AUTS2 AXIN1 AZU1 B2M B3GALT4 B3GALT6 B3GLCT B4GALT6 B4GAT1 BBIP1 BBS1 BBS10 BBS4 BCKDHB BCL10 BCL11B BCR BDKRB1 BEAN1 BHLHA9 BICD2 BIRC5 BMI1 BMPR1A BMPR2 BNIP1 BPI BRCA2 BRF1 BRINP3 BRMS1 BRWD3 BTD BUB1B C10orf90 C19orf67 C1QTNF5 C2CD3 C4A CA10 CACNA2D1 CALCRL CALM3 CAMK2A CAMK4 CAND1 CANT1 CAPZB CARD14 CARD9 CARHSP1 CASK CASR CAST CAV3 CBLB CBLN2 CBX3 CBX5 CC2D2A CC2D2B CCBE1 CCDC134 CCDC33 CCDC6 CCDC85B CCN1 CCN3 CCN4 CCN6 CCNB1 CCNB2 CCR2 CCR8 CD248 CD27 CD2AP CD55 CD59 CD68 CDC45 CDC5L CDC6 CDC7 CDH11 CDH13 CDH2 CDH5 CDK5RAP3 CDKAL1 CDT1 CDX2 CEACAM1 CEACAM5 CELF1 CEMIP2 CEP120 CEP128 CEP135 CEP152 CEP19 CEP290 CEP63 CERS6 CES1 CETN3 CFDP1 CGAS CGB3 CHD4 CHEK1 CHEK2 CHI3L1 CHIT1 CHKA CHKB CHPF CHRD CHST11 CHST12 CHST14 CHST15 CHST2 CHST3 CHST6 CHST7 CIITA CILK1 CIT CITED2 CKAP5 CKB CKMT1B CKMT2 CLCF1 CLCN1 CLCN3 CLCN4 CLCN7 CLCNKA CLEC16A CLEC2D CLEC4A CLN3 CLN5 CLN6 CLN8 CLNK CLPS CNN1 CNTLN CNTN5 COG2 COG4 COL10A1 COL11A1 COL11A2 COL12A1 COL14A1 COL18A1 COL1A2 COL20A1 COL3A1 COL4A1 COL4A2 COL4A3 COL4A4 COL4A5 COL5A1 COL5A2 COL6A1 COL6A2 COL6A3 COL9A1 COL9A2 COL9A3 COLEC10 COPB2 COPS3 COQ3 COQ4 COQ5 COQ6 COQ7 COQ9 CORIN COX4I1 COX4I2 CPA6 CPQ CPT1A CPT2 CR2 CRABP2 CRADD CRB2 CRIPTO CRKL CRPPA CSGALNACT1 CSH1 CSH2 CSMD1 CSMD3 CSNK2A1 CSTA CTBS CTC1 CTNNA1 CTNNA2 CTNNA3 CTNS CTSA CX3CR1 CYBB CYGB CYLD CYP26C1 CYP27B1 CYP2R1 DAG1 DAPK1 DAZ1 DCC DDB2 DDHD2 DDR2 DDRGK1 DDX1 DDX3X DDX41 DECR1 DEDD DES DGAT1 DGCR2 DGCR8 DHH DICER1 DIS3 DIS3L DKC1 DKK3 DLG2 DLL3 DLL4 DLX2 DLX6 DMBT1 DMGDH DMP1 DNA2 DNAH9 DNAI2 DNAJB6 DNAJC21 DNAJC3 DNAJC5 DNASE1L3 DNASE2 DNM3 DNPEP DOK7 DONSON DPAGT1 DPH2 DPM3 DRAP1 DRD4 DROSHA DSE DSTYK DTNB DTNBP1 DUOX2 DUSP5 DUSP6 DVL1 DVL2 DVL3 DYM DYNC2I2 DYNLT2B DYSF E2F4 E2F5 E2F7 EBP ECE1 EDA EDN3 EED EEF2 EFEMP1 EFEMP2 EFL1 EHHADH EID3 EIF2AK1 EIF2AK2 EIF2AK3 EIF2AK4 EIF2S3 EIF3B EIF3H EIF4B EIF4E EIF5 EIF6 ELAVL3 ELOF1 EMD EMG1 EMILIN1 ENAM ENG ENPP1 ENTPD1 EP400 EPAS1 EPG5 EPHB4 EPRS1 ERAP1 ERBB4 ERC1 ERCC2 ERCC3 ERCC6L2 ERGIC1 ESCO1 ESCO2 ESM1 ESYT2 ETV1 EVA1A EVC2 EWSR1 EXO1 EXOC1 EXOC4 EXOSC1 EXOSC10 EXOSC2 EXOSC3 EXOSC4 EXOSC5 EXOSC6 EXOSC7 EXOSC8 EXOSC9 EXT1 EXT2 EXTL1 EXTL2 EXTL3 EYA1 EYA4 EZH1 EZH2 EZR F10 F2 F2R F2RL1 F2RL2 F3 F5 F9 FA2H FABP2 FABP3 FADD FAM20A FAM20C FAN1 FANCA FANCB FANCD2 FANCG FANCM FAP FAT1 FAU FBL FBLN1 FBLN2 FBLN5 FBN1 FBN2 FBN3 FBXO4 FDX2 FERMT2 FERMT3 FEZ2 FGA FGB FGF10 FGF13 FGF14 FGF18 FGF19 FGF3 FGF4 FGF8 FGF9 FGFR4 FGFRL1 FHIT FHL1 FIBP FIGN FKBP14 FKRP FLNA FLNB FLNC FLT1 FLT3LG FMOD FNDC5 FOXC1 FOXE1 FOXJ1 FOXL1 FREM1 FRZB FSTL1 FTO FUCA1 FUCA2 FURIN FXN FZD2 FZD4 FZD5 FZD7 FZD8 GAA GALC GALNS GANAB GATA1 GATA2 GBA1 GBA2 GCG GCKR GDF11 GDF15 GDF2 GDF5 GFI1 GFM1 GGPS1 GJA4 GJB1 GJB2 GJB6 GLA GLB1 GLI1 GLI2 GLP1R GLRX5 GLYAT GMNN GMPPB GNA13 GNAQ GNB3 GNE GNPTAB GNPTG GNS GOLGA1 GOLGA2 GOLIM4 GOLPH3 GORASP1 GP1BA GP1BB GP2 GPC3 GPC5 GPNMB GPR26 GPR33 GPX1 GPX4 GRB10 GREM1 GREM2 GRHL3 GRK2 GRM7 GRN GSDME GUSB GYPA H1-2 H1-3 H1-4 H2AC18 H2AC20 H2AZ1 H2AZ2 H2BC21 H3-3B H3C12 H3C13 HABP2 HACE1 HAMP HAPLN1 HAX1 HBA1 HBG2 HBS1L HBZ HDHD2 HECTD4 HEMGN HEY2 HFE HGD HGSNAT HIBCH HIC1 HIRA HK2 HMBS HMGA1 HMGB2 HMMR HNF1B HNRNPA1 HNRNPA2B1 HNRNPH1 HNRNPK HNRNPR HOXA10 HOXA11 HOXA13 HOXA5 HOXA9 HOXB4 HOXB9 HOXC10 HOXD11 HOXD12 HOXD13 HOXD3 HOXD9 HPD HPSE HRH2 HSD17B2 HSPB2 HTR2B HTR2C HTRA1 HYAL1 HYCC1 HYDIN IARS2 ID2 IDH1 IDS IDUA IER3IP1 IFI27 IFIH1 IFNAR1 IFNGR1 IFNL1 IFNLR1 IFT122 IFT140 IFT43 IFT54 IFT57 IFT81 IGF2R IGFBP7 IHH IL12RB2 IL17F IL17RA IL18RAP IL1RAP IL21R IL23R IL34 IMMP2L INCENP INHBA INPP5K IRAK1 IRAK4 IRF6 IRF9 IRX1 ISCA1 ISCA2 ISG15 ITGA2B ITGAV ITGB6 ITM2B JAG1 JAK1 JAM2 KAT6B KAT8 KAZALD1 KCNC3 KCNJ16 KCNJ8 KCNK3 KCNQ3 KCTD7 KDM6B KIAA0753 KIAA1549 KIF14 KIF1A KIF21B KIF22 KIF3A KIF5C KIFBP KISS1R KIT KL KLF10 KLF2 KLF6 KLHDC2 KLK4 KMT2C KPNB1 KRT8 L3MBTL3 LAMA2 LAMA5 LAMB2 LAMC3 LAMP1 LAMP2 LARGE1 LDLR LEF1 LGI1 LGR4 LGR5 LIFR LINGO2 LIPA LIPE LIPG LMBR1 LMBRD1 LMBRD2 LMX1B LNPK LPA LPXN LRG1 LRP1 LRP2 LRP6 LRP8 LRPAP1 LRRC7 LRRK2 LRWD1 LSG1 LSM11 LSM2 LTBP1 LTBP2 LTBP3 LTBP4 LUM LYRM7 M6PR MACROD2 MAD2L1 MADD MAGI2 MAN1B1 MAN2A1 MAN2B1 MAN2B2 MAN2C1 MANBA MANF MAP1LC3A MAP3K11 MAP3K20 MARCHF8 MARCKS MATN1 MATN3 MAX MBD3L5 MBP MBTPS1 MCAM MCHR1 MCM10 MCM6 MCM7 MCOLN1 MCPH1 MDK MEAK7 MECOM MED11 MED30 MEF2A MEF2D MEGF11 MELTF MEOX1 MET METTL14 MFAP5 MFSD8 MGP MID1 MITF MKRN2 MKRN2OS MKS1 MMP10 MMP12 MMP14 MMP20 MMP7 MMP8 MMRN1 MMUT MORC2 MPL MPZ MR1 MRE11 MRPS34 MRTO4 MSH6 MSRA MSTO1 MSX1 MSX2 MTAP MTHFS MTHFSD MTMR2 MTREX MTUS2 MUS81 MYH11 MYH14 MYH7 MYH9 MYLK MYO16 MYO5A MYO9A MYOCD MYT1L NAA50 NAALAD2 NAGA NAGLU NANS NBAS NDUFAB1 NEFH NEFL NEK9 NEU1 NEUROD1 NFAT5 NFIC NFKBIZ NHS NIP7 NKX3-1 NKX3-2 NLRC5 NMD3 NME1 NME8 NMNAT1 NMU NOG NOL9 NOP10 NOTCH2 NOTCH3 NOX4 NPAS3 NPC1 NPC2 NPHP1 NPTX1 NRCAM NRF1 NRG1 NRTN NSD1 NSD2 NSMCE2 NT5E NTF3 NTN1 NUDT6 NUTM1 NXN OBSL1 OCRL OFD1 OGA OGDH OLIG2 OLR1 OPCML OPN1LW OPRM1 OR4D6 ORC1 ORC4 ORC5 OSBPL9 OSTM1 OTUD5 P2RX1 P2RX3 P2RX4 P2RX7 P3H2 P3H4 P4HA2 P4HA3 P4HB PACRG PACSIN3 PAEP PAFAH1B1 PAG1 PAK4 PALB2 PAM PAMR1 PANX1 PAPLN PAPPA2 PARK7 PAX1 PAX3 PAX6 PAX7 PAX8 PCBP2 PCDH15 PCDH20 PCNA PCNT PCSK9 PCYT1A PDCD4 PDE10A PDGFRA PDGFRB PDIA2 PDLIM5 PDLIM7 PDPN PDYN PDZK1 PECAM1 PEPD PERP PES1 PEX1 PEX14 PEX2 PFAS PFDN5 PFN1 PGF PGK1 PHACTR1 PHF21A PI4K2B PI4KA PIEZO2 PIGB PIGN PIK3C2A PINK1 PISD PITRM1 PITX1 PITX2 PKD2 PKHD1 PLAT PLCB3 PLEKHG5 PLIN1 PLOD1 PLOD2 PLOD3 PLS3 PMM2 PMP22 PNPLA8 PNPT1 POC1A POLE2 POLG POLI POLR1A POLR1B POLR1C POLR1D POMGNT2 POMT1 PON1 POP4 POP5 PORCN POSTN PPCDC PPFIA2 PPIB PPP1R12A PPP1R14A PPP1R27 PPP3R1 PRG4 PRKCQ PRKD1 PRKG1 PROC PROCR PROM1 PROP1 PROS1 PRPF31 PRPF4 PRPF6 PRPF8 PRPSAP1 PRSS56 PSAP PSEN1 PSEN2 PSMA7 PSMC3 PSMG2 PSPH PSTPIP1 PTBP2 PTCH1 PTDSS1 PTGDR PTGER2 PTGER4 PTGIS PTN PTPA PTPN6 PTPRC PTPRD PTPRJ PTPRZ1 PUF60 PUM1 PXT1 PYGM PYY RAB18 RAB23 RAB27A RAB29 RAB33A RAB3GAP2 RAB43 RABGAP1 RAC1 RAD21 RAD51 RARG RARRES2 RASA1 RASAL3 RASGRP1 RASIP1 RASSF1 RBBP4 RBBP7 RBBP8 RBL1 RBL2 RBM14-RBM4 RBM7 RBP4 RECQL4 RFC4 RFX6 RGMA RGS5 RGS8 RIF1 RIGI RIMBP3 RIMBP3B RIMS1 RINT1 RIPK1 RNASEH2A RNASEH2B RNASEH2C RND3 RNF213 RNF225 RNPC3 RNPS1 ROBO2 ROR2 RP9 RPGR RPH3A RPL10 RPL11 RPL13 RPL15 RPL22 RPL26 RPL29 RPL3 RPL31 RPL35A RPL38 RPL5 RPL6 RPS10 RPS14 RPS15 RPS15A RPS17 RPS20 RPS24 RPS27 RPS28 RPS29 RPS3 RPS4X RPS6KA3 RREB1 RRM2B RSL24D1 RTEL1 RUBCN RUNX3 RXRB S100A1 S100A11 S100A2 S100A6 S100B S1PR1 SAG SALL4 SAMD12 SAMD9L SAMHD1 SAR1B SASS6 SBDS SCARB2 SCARF1 SCARF2 SCN1A SCO2 SCYL2 SDC1 SDHAF2 SDHD SDR9C7 SEC23B SEC24B SEL1L SELENON SELPLG SEMA3A SEMA3C SEMA7A SEPSECS SEPTIN9 SERAC1 SERPINA5 SERPINA7 SERPINC1 SERPINF2 SETBP1 SETD2 SETX SF1 SF3B2 SFMBT2 SFRP2 SFRP4 SGCA SGCD SGCG SGMS2 SGSH SH2B3 SH3PXD2B SHH SHOX2 SHROOM3 SIL1 SIRT3 SIRT6 SKIC2 SKIC3 SLC10A7 SLC12A1 SLC12A2 SLC18A3 SLC19A1 SLC1A2 SLC1A5 SLC20A1 SLC24A3 SLC25A1 SLC25A13 SLC25A38 SLC26A1 SLC29A3 SLC2A10 SLC2A11 SLC30A1 SLC30A2 SLC31A1 SLC34A1 SLC34A2 SLC39A14 SLC39A8 SLC4A4 SLC5A2 SLC5A7 SLC67A1 SLC7A11 SLC7A5 SLC8A1 SLCO2A1 SMAD5 SMAD7 SMAD9 SMC1A SMC3 SMG8 SMG9 SMN1 SMN2 SMOC1 SMPD2 SMPD3 SMYD1 SNAP25 SNAP29 SNCA SNCAIP SNRNP200 SNRPA SNRPE SNU13 SNX14 SOD3 SORL1 SOX10 SOX11 SOX4 SOX5 SOX6 SPAG8 SPAM1 SPAST SPG7 SPIN4 SPMIP6 SPRY2 SPTAN1 SPTB SPTBN1 SPTLC1 SQSTM1 SRCAP SREBF1 SREBF2 SRGAP2 SRP19 SRP54 SRP72 SRPRA SRR SRRT SRSF2 ST18 ST3GAL4 STAMBP STK17A STMN2 STN1 STPG2 STX6 SUCLA2 SUCLG1 SULF1 SUMF1 SUPT20H SUV39H1 SUZ12 SWT1 SYN3 SYNE1 SYNE3 SYT1 TAC1 TAGLN TANK TBC1D20 TBC1D24 TBK1 TBX1 TBX15 TBX20 TBX5 TCIRG1 TCL1A TCOF1 TEK TEN1 TERF1 TERF2 TET1 TET2 TET3 TFEB TGM2 TGOLN2 THBS3 THSD4 THY1 TIAM1 TIMP4 TINF2 TK1 TLDC2 TLE1 TLE5 TLL1 TLN2 TM2D3 TMEM11 TMEM126B TMEM182 TMEM216 TMEM222 TMEM237 TMEM263 TMEM38B TMEM43 TMEM67 TMEM70 TNFAIP2 TNFAIP8 TNFSF15 TNKS TNKS2 TNN TNNI1 TNNI2 TNNT1 TNNT2 TOB1 TOE1 TONSL TOPBP1 TPM1 TPM2 TPM3 TPP1 TRADD TRAF6 TRAIP TRANK1 TRAPPC10 TRAPPC9 TREM2 TREX1 TRIB2 TRIM32 TRIML2 TRIT1 TRPA1 TRPC1 TRPC3 TRPC6 TRPM6 TRPM8 TRPV1 TRPV4 TRPV6 TSEN34 TSPAN12 TSPAN2 TSR2 TTC7A TTC7B TTR TUBA1A TUBA4A TUBA8 TUBB2B TUBB3 TUG1 TUT4 TWIST1 TWIST2 TWNK TYROBP UAP1 UBA5 UBE2O UBE3C UBXN4 UFC1 UFD1 UFL1 UFM1 UFSP1 UFSP2 UGCG UGT3A2 ULK1 UMOD UNC45A USF3 USH2A USP18 USP2 USP4 UTP23 UTP4 UTRN UTS2 VAPB VASH1 VASP VCAN VCL VEGFB VGLL4 VLDLR VPS13D VPS35 VPS37A VSIR VSX1 VTCN1 WDPCP WDR35 WDR62 WHRN WIF1 WLS WNT1 WNT10A WNT11 WNT16 WNT3 WNT3A WNT5A WNT5B WNT6 WNT7A WNT9A WRN WT1 WWOX XPO1 XPR1 XRN1 XYLT1 YTHDC2 ZCCHC8 ZEB1 ZEB2 ZFPM2 ZHX1 ZMYND10 ZMYND11 ZNF326 ZNF335 ZNF346 ZNF469 ZNF619 ZNF621 ZNF713 ZNHIT1 ZP2 ZYX
